Paper: PMC6485507
Source: Rummagene, which extracts columns of genes from supplementary tables. Genes are given as human symbols even where the study used another organism, and not in the table's order.

Column: v1.xml-Table_1-Gene_ID
Genes (41): ITGB3, ICAM2, ADAM10, CAV2, PF4, SELP, FCER1A, PPBP, RTN4R, GPR171, LAT, PECAM1, CD84, CD69, CCL5, GP1BA, TSPAN18, IL9R, GNB1, TLR9, ITGA2B, TREML2, CD40, NINJ2, VSIG2, SLC44A1, CAV1, ANPEP, CD9, MEST, FCER1G, NPR3, ADGRG1, GJA4, ITGA6, LY6G5C, GP9, TMEM40, TNFRSF14, PTAFR, PLXDC2

Column: v1.xml-Table_2-HGNC_identifier
Genes (19): CD70, CELA2B, KRT17, CRYZ, CCR7, CA1, SACK1A, MARCHF2, HBE1, GDF15, AHSP, TAC3, KCNH2, CTSL, EPCAM, HBA2, ECI2, SELENBP1, PKLR

Column: v1.xml-Table_3-Transcript_name
Genes (6): LRRC32, LST1, TSPAN15, LAT2, SUCNR1, TSPAN32
